Source: Rummagene, which extracts columns of genes from supplementary tables. Genes are given as human symbols even where the study used another organism, and not in the table's order.

Genes (169): AFF1 AHR AR ARNT ASCL1 ATF2 ATF3 BATF BCL11A CDX2 CEBPE CTCF CTCFL E2F1 E2F3 E2F4 E2F6 E2F7 E2F8 EBF1 EHF ELF1 ELF3 EOMES ERG ESR1 ESR2 ESRRA ETS1 ETV1 EVX1 EZH2 FOXA1 FOXA2 FOXF1 FOXM1 FOXO1 FOXP1 FOXP2 FOXP3 GABPA GATA1 GATA2 GATA3 GATA4 GATA6 GLI2 GRHL2 GRHL3 HAND2 HCFC1 HEY1 HIF1A HNF1A HNF1B HNF4A HNF4G HOXA4 HOXC5 HOXC9 HOXD1 IKZF1 IRF4 JARID2 JUND KAT7 KDM3A KLF4 KLF5 LYL1 MAF MAFK MAX MAZ MED1 MEF2A MEF2C MITF MXI1 MYB MYBL2 MYCN MYOD1 NEUROD1 NFATC1 NFE2 NFIC NFKB1 NFYB NFYC NKX2-1 NKX2-5 NKX3-1 NME2 NOTCH1 NR1H3 NR2F1 NR2F2 NR3C1 NR4A1 OTX2 PAX5 PAX7 PBX1 PBX3 PBX4 PDX1 PGR PHOX2B PITX3 POU2F2 PPARG RAD21 RARA RB1 RELA REST RFX2 RFX5 RUNX1 RUNX1T1 RUNX2 RUNX3 RXRA SKI SMAD1 SMAD3 SMAD4 SOX10 SOX2 SOX9 SP4 SPDEF SPI1 SRF STAG1 STAT1 STAT4 TAL1 TBP TBX21 TCF12 TCF21 TCF3 TCF4 TEAD1 TEAD4 TERF1 TFAP2A TFAP2C TFAP4 THAP1 TP53 TP63 TP73 TRIM28 USF1 XBP1 YY1 ZBTB16 ZBTB33 ZBTB48 ZBTB7A ZC3H8 ZEB1 ZFX ZNF263 ZNF384 ZNF750
Column: Table1.XLSX-Summary-TF
Caption: Click here for additional data file

Genes (69): AR ATF3 BATF BCL11A EBF1 EHF ELF3 EOMES ESR2 FOXA1 FOXA2 FOXF1 FOXM1 FOXO1 FOXP1 FOXP2 FOXP3 GATA3 GATA6 GRHL2 HAND2 HNF1B IKZF1 IRF4 KDM3A KLF5 LYL1 MAFK MEF2A MITF MXI1 MYB MYBL2 MYOD1 NFATC1 NFE2 NFIC NFYB NR1H3 NR2F2 NR3C1 OTX2 PAX5 PBX3 PBX4 PGR POU2F2 RFX5 RUNX1 RUNX2 RUNX3 SKI SMAD4 SOX2 SOX9 SPDEF SPI1 SRF STAT4 TBX21 TCF12 TCF4 TEAD1 TP63 TP73 ZBTB16 ZBTB48 ZEB1 ZNF750
Column: Table1.XLSX-Aorta-name
Caption: Click here for additional data file

Genes (8): AHR CDX2 ELF1 HNF4A NKX2-5 PITX3 RAD21 TAL1
Column: Table1.XLSX-BAT-name
Caption: Click here for additional data file

Genes (33): BATF CEBPE E2F1 E2F7 E2F8 EOMES ETS1 EZH2 FOXA2 FOXM1 FOXP3 GATA1 GATA3 GRHL2 IKZF1 IRF4 LYL1 MEF2C MYBL2 NFATC1 NR2F2 PAX5 PBX4 PDX1 POU2F2 RAD21 RUNX3 SPI1 STAT4 TBX21 TEAD4 TP53 USF1
Column: Table1.XLSX-Duodenum-name
Caption: Click here for additional data file

Genes (8): EHF ELF3 EVX1 FOXA2 GATA3 GRHL2 TFAP2C ZEB1
Column: Table1.XLSX-Hypothalamus-name
Caption: Click here for additional data file

Genes (12): ASCL1 CDX2 ETV1 FOXA2 GATA4 IKZF1 MYCN NEUROD1 OTX2 PHOX2B RUNX3 SOX2
Column: Table1.XLSX-Kidney-name
Caption: Click here for additional data file

Genes (34): ATF2 CDX2 CTCFL EHF ELF3 ESR1 ETV1 FOXA1 FOXA2 GABPA GATA3 GRHL2 HEY1 HNF1A HNF1B HNF4A HNF4G KLF5 MED1 MYB MYCN NFYB NKX2-1 NKX3-1 PBX4 PDX1 SOX2 SOX9 SPDEF TEAD4 TFAP2A TFAP2C ZEB1 ZNF750
Column: Table1.XLSX-Ovary-name
Caption: Click here for additional data file

Genes (62): AR ATF2 BATF EBF1 ELF1 ESR1 ESRRA FOXA1 FOXA2 FOXF1 GABPA GATA3 GATA6 GLI2 GRHL3 HAND2 HNF1A HNF4G HOXC5 HOXC9 IKZF1 JARID2 KLF4 KLF5 MAF MAFK MAX NFIC NFKB1 NFYC NKX2-5 NOTCH1 NR2F1 NR2F2 NR3C1 PBX3 PGR RAD21 RB1 REST RUNX1 RUNX1T1 RUNX2 RXRA SKI SMAD1 SOX10 SPDEF SRF STAT1 TAL1 TCF21 TEAD1 TFAP2A TFAP2C THAP1 TP63 XBP1 ZBTB7A ZNF263 ZNF384 ZNF750
Column: Table1.XLSX-Stomach-name
Caption: Click here for additional data file

Genes (25): BATF BCL11A CEBPE EBF1 EOMES ETS1 FOXP3 GATA3 IKZF1 IRF4 LYL1 MYB NFE2 NR2F2 PAX5 PBX4 POU2F2 RFX5 RUNX2 RUNX3 SPI1 STAT4 TBX21 TCF3 ZBTB16
Column: Table1.XLSX-Vein-name
Caption: Click here for additional data file

Genes (69): AR ARNT ATF2 CTCF E2F4 E2F6 E2F8 EBF1 ELF1 ERG ESR1 ESR2 ETV1 EZH2 FOXF1 FOXM1 FOXP1 GABPA GATA2 GATA4 GATA6 GLI2 HAND2 HOXA4 IKZF1 JARID2 JUND KAT7 MAF MAFK MED1 MITF MYCN NFATC1 NFYC NME2 NR2F1 NR2F2 NR3C1 NR4A1 PBX1 PBX3 PGR PPARG RAD21 RB1 RELA REST RUNX1T1 SKI SMAD3 SP4 SPI1 SRF TBP TBX21 TCF21 TCF3 TCF4 TERF1 TFAP4 THAP1 TP53 TRIM28 ZBTB33 ZC3H8 ZFX ZNF263 ZNF384
Column: Table1.XLSX-WAT-name
Caption: Click here for additional data file

Genes (53): AFF1 ATF2 CDX2 CTCF E2F3 E2F6 EHF ELF3 ERG ETS1 FOXA1 FOXA2 GABPA GATA3 GATA4 GRHL2 HCFC1 HIF1A HNF1B HNF4A HNF4G HOXD1 KLF5 MAZ MED1 MYB MYOD1 NEUROD1 NKX2-1 NR2F1 NR2F2 PAX7 PBX3 PBX4 RARA RB1 RFX2 SMAD3 SOX2 SOX9 SRF STAG1 TCF12 TCF4 TEAD4 TFAP2A TP53 TP63 TP73 TRIM28 YY1 ZEB1 ZNF750
Column: Table1.XLSX-Uterus-name
Caption: Click here for additional data file

Paper: PMC9800588
